Paper: PMC10055604
Gene lists read by software from the paper's tables and supplementary files (Rummagene). Names were converted to human gene symbols, whatever the organism studied; row order is not kept.

Column: media-2.xlsx-Table_S8-gene; media-2.xlsx-Table_S9-gene; media-2.xlsx-Table_S11-gene; media-2.xlsx-Table_S13-gene; media-2.xlsx-Table_S14-gene
Caption: S6A-C, we grouped cells from the four datasets into six major cell types (Methods, **Table S5**)
Genes (8): HLA-A, HLA-B, HLA-C, HLA-DPA1, HLA-DPB1, HLA-DQA1, HLA-DQB1, HLA-DRB1

Column: media-2.xlsx-Table_S10-gene
Caption: S6A-C, we grouped cells from the four datasets into six major cell types (Methods, **Table S5**)
Genes (7): HLA-A, HLA-C, HLA-DPA1, HLA-DPB1, HLA-DQA1, HLA-DQB1, HLA-DRB1
